Paper: PMC6366073
Source: Rummagene, which extracts columns of genes from supplementary tables. Genes are given as human symbols even where the study used another organism, and not in the table's order.

Column: 12915_2019_626_MOESM5_ESM.xlsx-Kinetochores-Unnamed_2
Caption: and encompass features of metabolism, the cytoskeleton, the endomembrane system and others (Additional file **5**)  Table S4. Accessions of genes associated with specific cellular functions. Each worksheet contains details of the orthologs and their accession numbers for a specific subset of predicted ORFs associated with an indicated cellular function, metabolic process or organelle. The first two sheets show the overall predictions (all annotated transcripts) and a summary graphic (Distributions). (XLSX 870 kb)
Genes (39): CENPB, SKA1, CENPW, DSN1, CLASP1, TFE3, CENPL, CENPU, KCNJ6, KIF2A, CENPS, CENPQ, NSL1, SPC24, CENPC, BUB1, ITGB3BP, CENPH, CENPX, CENPI, SKA2, CENPF, CENPA, CENPM, SRP54, KIF2B, INCENP, NUF2, CENPN, CENPE, ZWINT, CENPO, CENPK, CENPT, CENPP, SPC25, SKA3, BUB3, CLASP2

Column: 12915_2019_626_MOESM5_ESM.xlsx-Exosomes-Unnamed_1; 12915_2019_626_MOESM5_ESM.xlsx-Exosomes-Unnamed_2
Genes (8): DIS3, EXOSC4, EXOSC9, EXOSC5, EXOSC10, EXOSC3, EXOSC1, EXOSC6

Column: 12915_2019_626_MOESM5_ESM.xlsx-Exosomes-Unnamed_20
Genes (6): EXOSC5, DIS3, EXOSC9, EXOSC3, EXOSC10, EXOSC4

Column: 12915_2019_626_MOESM5_ESM.xlsx-Meiosis-Unnamed_2
Genes (15): BRCA2, MRE11, REC8, MSH4, DNA2, DMC1, MSH5, XRCC5, XRCC6, RAD17, RAD50, MSH3, MSH2, EXO1, MND1

Column: 12915_2019_626_MOESM5_ESM.xlsx-Meiosis-Unnamed_20
Genes (9): RAD51, MSH3, MRE11, BRCA2, MSH2, PSMC3IP, MND1, RAD50, EXO1
